Paper: PMC11350589
Gene lists read by software from the paper's tables and supplementary files (Rummagene). Names were converted to human gene symbols, whatever the organism studied; row order is not kept.

Column: MGG3-12-e70001.nxml-TABLE_2-Gene
Genes (19): ANK2, ANKRD11, AR, ASXL3, ATP7A, ATP8A2, CREBBP, DBT, DDOST, DEPDC5, KCNJ1, KCNQ1, KCNQ2, LAMB3, LMOD3, NEB, PURA, SBDS, ZMIZ1

Column: MGG3-12-e70001-s002.xlsx-gene_results-1-Unnamed_1; MGG3-12-e70001-s002.xlsx-gene_results-1_2-Unnamed_3
Genes (33): AKAP10, ANK2, ANKRD11, ASXL3, ATP7A, ATP8A2, CFTR, CREBBP, DBT, DDOST, DEPDC5, DUOX2, EBF1, EVC, KCNJ1, KCNN2, KCNQ1, KCNQ2, LAMB3, LMOD3, NEB, OBSCN, ORC4, PDE11A, PRKAR1A, PURA, SBDS, SCN4A, SMARCAL1, SPINK1, TYR, VPS13B, ZMIZ1
